Source: Rummagene, which extracts columns of genes from supplementary tables. Genes are given as human symbols even where the study used another organism, and not in the table's order.

Genes (295): ABCD3, ABI2, ABRAXAS2, ACBD3, ADGRV1, AFDN, AGL, AHCYL2, AHSA1, AKAP9, ANXA7, AP3D1, ARCN1, ARF3, ARFIP2, ARHGEF2, ARHGEF7, ARPC5, ASNSD1, ATP5MF-PTCD1, BCAS2, BRCC3, BRD3, BRK1, BUD31, CAGE1, CAPNS1, CARM1, CBS, CCDC178, CDK5, CDK6, CENPB, CHMP2A, CIAO1, CIAO2B, CIC, CKAP5, CLASP2, CNN3, COG1, COG2, COG4, COG5, COG7, COMMD2, COPA, COPB1, COPE, COPG2, COPS6, CPNE1, CREB5, CRMP1, CRTC3, CSNK1D, CTBP1, CTBP2, CTPS2, CTTN, CYFIP1, DBH, DCAF7, DCTN1, DCTN2, DCX, DHX36, DHX57, DNAJA2, DNAJB1, DNM2, DOCK4, DOCK7, DPCD, DPF2, DPYSL2, DPYSL3, DPYSL4, DPYSL5, DVL2, DYNC1I2, EDC3, EDF1, ELAVL3, ELAVL4, EMD, EMILIN1, ENO2, EPRS1, FAF2, FAM167A, FAM89B, FHL1, FKBP4, FN3KRP, FNBP1L, FSD1, GART, GET3, GGCT, GID8, GIT1, GIT2, GLUL, GOLGA2, GPHN, GPSM1, HACL2, HAUS8, HBZ, HDLBP, HINT1, HIP1, HOMER3, HPRT1, HSPE1-MOB4, HSPH1, IDH3G, IMMT, IMP4, INA, INTS3, IPO7, IPO9, IRF2BP2, ISL1, JCAD, KDM1A, KIF2A, KIF5A, KIF5C, KTN1, LARP4B, LARS1, LDB1, LIMCH1, LMAN1, LRRC47, LRRIQ1, LRSAM1, MAGED1, MAP1B, MAP2, MAP7, MAPRE1, MARCKS, MCM5, MCRIP1, MEX3A, MIF, MMS19, MOGS, MSI1, MSI2, MSRB3, MTCL2, MVB12A, MYO1A, MZT1, MZT2B, NAGK, NAP1L1, NAP1L4, NEDD8, NELFA, NES, NME7, NSF, NUDCD3, NXF1, PALLD, PARD3, PDCD5, PDCD6, PDLIM4, PDLIM5, PDS5B, PFDN1, PFDN2, PFDN4, PFDN5, PFDN6, PFN2, PITPNM3, PKIA, PLEKHA6, PPIH, PPM1G, PPP1R12A, PPP2R2A, PPP2R5D, PRKACB, PRKAR2B, PRMT1, PRPF38A, PRR36, PRRC2A, PRSS12, PSMA1, PSMA6, PSMC1, PSMC2, PSMC5, PSMD1, PSMD13, PSMD3, PSMD4, PTPN23, PUM2, RAD50, RANBP1, RAP1GDS1, RBM11, RFC4, RNF2, RNF214, RNF31, RNMT, RO60, RPA1, RRM1, RTL1, RUFY1, S100A6, SACS, SAMD4A, SART1, SCCPDH, SCRIB, SEH1L, SEPTIN6, SERPINB12, SGPL1, SH3GL1, SHC1, SKIC3, SKIC8, SKP1, SLC3A2, SMTNL2, SNX27, SQSTM1, SRI, SRPK1, ST13, STAU2, STK24, STK3, STXBP1, TBC1D5, TBCA, TBL1XR1, TBL2, TCAF1, TDRD3, TELO2, TES, THEM6, TIA1, TMED10, TNPO3, TOP3B, TRAF2, TRAPPC11, TRAPPC3, TRAPPC9, TRIM25, TRIR, TRMT112, TSLIG3B, TTI1, TXLNA, UBQLN4, UBR4, UNK, USP29, UXT, VAC14, VAV3, VBP1, VGF, VPS11, VPS16, VPS26B, VPS28, VPS35, VPS37B, WASHC2C, WDR26, WDR62, WDR82, YBX2, ZC3HAV1, ZCCHC14, ZYX
Column: elife-24722-supp3.xlsx-BSC-KIF1B
Caption: one positive hits co-isolating with ATP7A, as defined in Figure 1C and Supplementary files 1–**3**  Curated proteins defining the ATP7A interactome and their analysis by bioinformatics.Selected hits from BCS treated cells and copper treated cell immunoisolated ATP7A complexes. Tab with the sum of these hits (BCS+Cu Hits) was used for bioinformatics (Tabs A-C). Crapome lists hits from one of the CRAPome datasets and the proteins shared by the ATP7A interactome and the CRAPome. Tabs (A), (B), and (C) contain DAVID, ENRICHR and GDA bioinformatic analyses, respectively, which are graphically depicted in Figures 2 and 3.DOI: http://dx.doi.org/10.7554/eLife.24722.015

Genes (366): AASDHPPT, ABAT, ABCA7, ABCD3, ABCE1, ABI2, ABRAXAS2, ADH5, ADO, AFG2A, AGL, AHCYL2, AKAP9, ANKHD1, AP3B2, ARCN1, ARF4, ARHGEF2, ARHGEF7, ARIH1, ARPC1B, ASCC2, ASNS, ATP5MG, ATP5PD, ATP6V1H, BABAM1, BABAM2, BTF3L4, C11orf98, C2CD5, C2orf68, CAPNS1, CARM1, CASP3, CBS, CBX8, CCDC18, CCDC191, CCP110, CDC42BPB, CDK11B, CDV3, CELF2, CHERP, CIAO2B, CKAP5, CKMT1A, CLASP2, CLK3, CLTB, CNN3, COG2, COG4, COG6, COG7, COPB1, COPG1, COPG2, COPS6, COPZ1, CORO1B, COX4I1, CPEB4, CPNE1, CRTC3, CSNK2A2, CTBP1, CTCF, CTNNA2, CTR9, CTTN, CUL3, CUL7, CYFIP1, DAB2, DBNL, DCAF7, DCLK2, DCTN1, DCTN2, DCX, DHX16, DHX36, DHX57, DIS3L, DNAJA2, DNAJB1, DNAJC11, DNM1L, DNM2, DOCK7, DPF2, DPYSL4, DPYSL5, DYNC1I2, DYNC1LI1, DYNC1LI2, DYNLL1, DYNLT1, DYRK1A, E4F1, EDC3, EEF1E1, ELAVL3, ELOB, ELOC, EMILIN1, ENAH, ENO2, EPB41L5, EPHX2, EPM2AIP1, EPRS1, EPS15L1, ERC1, FAM120C, FAM167A, FAM89B, FARP1, FERMT2, FHL1, FIGNL1, FKBP15, FKBP4, FNBP1L, FSD1, GAR1, GDI1, GET3, GIT1, GLUL, GNE, GNL1, GPI, GPSM1, GSE1, GTF3C4, HDLBP, HEATR1, HELZ, HERC1, HINT1, HSPA12A, HTATSF1, IDNK, ILKAP, IRS2, ISL1, KIF21A, KIF2A, KIF3C, KIT, KLF16, KPLCE, KPNA1, KPNA3, KPNA4, KTN1, LARP1, LARP4B, LAS1L, LBR, LDB1, LEMD2, LGALS3BP, LIMCH1, LMAN1, LRP1B, LRRC47, LYPLA2, MAGED1, MAPK1, MAPRE1, MCRIP2, METTL14, MEX3A, MMS19, MRPL15, MRPL40, MTOR, MVB12A, MYO10, MYO18A, MZT2B, NAGK, NDC1, NDNF, NELFA, NIPSNAP1, NKAPD1, NME7, NPR2, NT5C3A, OBP2A, OSBPL8, OTUD4, PA2G4, PAFAH1B2, PALLD, PARD3, PARK7, PBX1, PDCD5, PDCD6IP, PDE4B, PDE4C, PDLIM4, PDLIM5, PFDN1, PFDN2, PFDN5, PFDN6, PIK3R6, PKHD1, PLRG1, PLS1, PPM1B, PPM1G, PPP3CB, PPP6R3, PRKAR2A, PRKAR2B, PRKRA, PRMT1, PRR36, PRRC2A, PRRC2B, PSMC6, PSMD12, PSMD3, PSMD6, PUM2, PYGB, R3HDM2, RAD50, RAP1GDS1, RBFOX1, RBM10, RBM15, RBM15B, RBM17, RBMS3, RFC3, RIMOC1, RNF20, RNF214, RNPEP, RPL36AL, RTL1, S100A11, S100A8, S100A9, SAMD4B, SAR1A, SBF1, SCAF4, SCAMP3, SCYL1, SCYL2, SENP3, SEPTIN6, SGTA, SHC1, SKIC2, SKOR2, SKP1, SMAD9, SNRK, SNX9, SP3, SPATA16, SPATS2, SQSTM1, SRP54, SRP68, SRP72, SRPK1, SRPK2, SSBP1, SSBP3, SSR4, ST13, STAG2, STAU2, STK24, STRC, STRN, STT3A, STUB1, SUCLG1, SUGP2, SUPT6H, SYMPK, SYNPO, TAGLN2, TANK, TBC1D5, TBCE, TBL1X, TCAF1, TDRD3, TECR, TELO2, TES, TFG, TIA1, TIPRL, TKT, TMC3, TMCO1, TMED4, TMOD1, TMOD3, TNPO3, TNRC6C, TOMM70, TOP3B, TRAF2, TRAPPC10, TRAPPC3, TRAPPC9, TRIM25, TRIM56, TTI1, TXNDC5, UACA, UBQLN4, UBXN1, UNK, USP5, UTP15, UXT, VAC14, VAPB, VBP1, VPS11, VPS13C, VPS16, VPS28, VPS33A, VPS33B, VPS35, VPS51, VTN, WASHC1, WASHC2C, WASHC4, WASHC5, WDR26, WDR3, WDR33, WDR5, WDR7, XPO5, YBX2, YLPM1, ZC2HC1A, ZC3HAV1, ZCCHC14, ZCCHC3, ZNF687, ZNF845, ZNRD2, ZSWIM8, ZYX
Column: elife-24722-supp3.xlsx-Copper-KIF1B

Genes (531): AASDHPPT, ABAT, ABCA7, ABCD3, ABCE1, ABI2, ABRAXAS2, ACBD3, ADGRV1, ADH5, ADO, AFDN, AFG2A, AGL, AHCYL2, AHSA1, AKAP9, ANKHD1, ANXA7, AP3B2, AP3D1, ARCN1, ARF3, ARF4, ARFIP2, ARHGEF2, ARHGEF7, ARIH1, ARPC1B, ARPC5, ASCC2, ASNS, ASNSD1, ATP5MF-PTCD1, ATP5MG, ATP5PD, ATP6V1H, BABAM1, BABAM2, BCAS2, BRCC3, BRD3, BRK1, BTF3L4, BUD31, C11orf98, C2CD5, C2orf68, CAGE1, CAPNS1, CARM1, CASP3, CBS, CBX8, CCDC178, CCDC18, CCDC191, CCP110, CDC42BPB, CDK11B, CDK5, CDK6, CDV3, CELF2, CENPB, CHERP, CHMP2A, CIAO1, CIAO2B, CIC, CKAP5, CKMT1A, CLASP2, CLK3, CLTB, CNN3, COG1, COG2, COG4, COG5, COG6, COG7, COMMD2, COPA, COPB1, COPE, COPG1, COPG2, COPS6, COPZ1, CORO1B, COX4I1, CPEB4, CPNE1, CREB5, CRMP1, CRTC3, CSNK1D, CSNK2A2, CTBP1, CTBP2, CTCF, CTNNA2, CTPS2, CTR9, CTTN, CUL3, CUL7, CYFIP1, DAB2, DBH, DBNL, DCAF7, DCLK2, DCTN1, DCTN2, DCX, DHX16, DHX36, DHX57, DIS3L, DNAJA2, DNAJB1, DNAJC11, DNM1L, DNM2, DOCK4, DOCK7, DPCD, DPF2, DPYSL2, DPYSL3, DPYSL4, DPYSL5, DVL2, DYNC1I2, DYNC1LI1, DYNC1LI2, DYNLL1, DYNLT1, DYRK1A, E4F1, EDC3, EDF1, EEF1E1, ELAVL3, ELAVL4, ELOB, ELOC, EMD, EMILIN1, ENAH, ENO2, EPB41L5, EPHX2, EPM2AIP1, EPRS1, EPS15L1, ERC1, FAF2, FAM120C, FAM167A, FAM89B, FARP1, FERMT2, FHL1, FIGNL1, FKBP15, FKBP4, FN3KRP, FNBP1L, FSD1, GAR1, GART, GDI1, GET3, GGCT, GID8, GIT1, GIT2, GLUL, GNE, GNL1, GOLGA2, GPHN, GPI, GPSM1, GSE1, GTF3C4, HACL2, HAUS8, HBZ, HDLBP, HEATR1, HELZ, HERC1, HINT1, HIP1, HOMER3, HPRT1, HSPA12A, HSPE1-MOB4, HSPH1, HTATSF1, IDH3G, IDNK, ILKAP, IMMT, IMP4, INA, INTS3, IPO7, IPO9, IRF2BP2, IRS2, ISL1, JCAD, KDM1A, KIF1B, KIF21A, KIF2A, KIF3C, KIF5A, KIF5C, KIT, KLF16, KPLCE, KPNA1, KPNA3, KPNA4, KTN1, LARP1, LARP4B, LARS1, LAS1L, LBR, LDB1, LEMD2, LGALS3BP, LIMCH1, LMAN1, LRP1B, LRRC47, LRRIQ1, LRSAM1, LYPLA2, MAGED1, MAP1B, MAP2, MAP7, MAPK1, MAPRE1, MARCKS, MCM5, MCRIP1, MCRIP2, METTL14, MEX3A, MIF, MMS19, MOGS, MRPL15, MRPL40, MSI1, MSI2, MSRB3, MTCL2, MTOR, MVB12A, MYO10, MYO18A, MYO1A, MZT1, MZT2B, NAGK, NAP1L1, NAP1L4, NDC1, NDNF, NEDD8, NELFA, NES, NIPSNAP1, NKAPD1, NME7, NPR2, NSF, NT5C3A, NUDCD3, NXF1, OBP2A, OSBPL8, OTUD4, PA2G4, PAFAH1B2, PALLD, PARD3, PARK7, PBX1, PDCD5, PDCD6, PDCD6IP, PDE4B, PDE4C, PDLIM4, PDLIM5, PDS5B, PFDN1, PFDN2, PFDN4, PFDN5, PFDN6, PFN2, PIK3R6, PITPNM3, PKHD1, PKIA, PLEKHA6, PLRG1, PLS1, PPIH, PPM1B, PPM1G, PPP1R12A, PPP2R2A, PPP2R5D, PPP3CB, PPP6R3, PRKACB, PRKAR2A, PRKAR2B, PRKRA, PRMT1, PRPF38A, PRR36, PRRC2A, PRRC2B, PRSS12, PSMA1, PSMA6, PSMC1, PSMC2, PSMC5, PSMC6, PSMD1, PSMD12, PSMD13, PSMD3, PSMD4, PSMD6, PTPN23, PUM2, PYGB, R3HDM2, RAD50, RANBP1, RAP1GDS1, RBFOX1, RBM10, RBM11, RBM15, RBM15B, RBM17, RBMS3, RFC3, RFC4, RIMOC1, RNF2, RNF20, RNF214, RNF31, RNMT, RNPEP, RO60, RPA1, RPL36AL, RRM1, RTL1, RUFY1, S100A11, S100A6, S100A8, S100A9, SACS, SAMD4A, SAMD4B, SAR1A, SART1, SBF1, SCAF4, SCAMP3, SCCPDH, SCRIB, SCYL1, SCYL2, SEH1L, SENP3, SEPTIN6, SERPINB12, SGPL1, SGTA, SH3GL1, SHC1, SKIC2, SKIC3, SKIC8, SKOR2, SKP1, SLC3A2, SMAD9, SMTNL2, SNRK, SNX27, SNX9, SP3, SPATA16, SPATS2, SQSTM1, SRI, SRP54, SRP68, SRP72, SRPK1, SRPK2, SSBP1, SSBP3, SSR4, ST13, STAG2, STAU2, STK24, STK3, STRC, STRN, STT3A, STUB1, STXBP1, SUCLG1, SUGP2, SUPT6H, SYMPK, SYNPO, TAGLN2, TANK, TBC1D5, TBCA, TBCE, TBL1X, TBL1XR1, TBL2, TCAF1, TDRD3, TECR, TELO2, TES, TFG, THEM6, TIA1, TIPRL, TKT, TMC3, TMCO1, TMED10, TMED4, TMOD1, TMOD3, TNPO3, TNRC6C, TOMM70, TOP3B, TRAF2, TRAPPC10, TRAPPC11, TRAPPC3, TRAPPC9, TRIM25, TRIM56, TRIR, TRMT112, TSLIG3B, TTI1, TXLNA, TXNDC5, UACA, UBQLN4, UBR4, UBXN1, UNK, USP29, USP5, UTP15, UXT, VAC14, VAPB, VAV3, VBP1, VGF, VPS11, VPS13C, VPS16, VPS26B, VPS28, VPS33A, VPS33B, VPS35, VPS37B, VPS51, VTN, WASHC1, WASHC2C, WASHC4, WASHC5, WDR26, WDR3, WDR33, WDR5, WDR62, WDR7, WDR82, XPO5, YBX2, YLPM1, ZC2HC1A, ZC3HAV1, ZCCHC14, ZCCHC3, ZNF687, ZNF845, ZNRD2, ZSWIM8, ZYX
Column: elife-24722-supp3.xlsx-BCS_Cu_Hits-ATP7A

Genes (332): ACLY, ACTN1, ACTN4, ACTR1A, ACTR1B, AGL, ALYREF, AMD1, ANKFY1, AP1B1, AP3M1, ARL1, ARL6IP4, ATP1A1, ATP1A2, ATP1A3, ATP5F1A, ATP5F1B, ATP5F1C, ATP5MF, ATP5PF, BAG2, BCKDK, BUD31, C1QBP, CAD, CALU, CANX, CAP1, CCAR2, CCDC124, CCT2, CCT3, CCT4, CCT5, CCT6A, CCT6B, CCT7, CCT8, CIRBP, CLNS1A, CLTC, CLUH, CMBL, COPA, COPE, COPG2, COPRS, COPS7A, CPSF6, CSE1L, DCTN2, DDB1, DDX17, DDX3X, DDX3Y, DDX46, DDX5, DHX9, DIAPH1, DNAJA1, DNAJA2, DNAJC7, DYNC1H1, ECPAS, EEF1A1, EEF1A2, EEF1B2, EEF1D, EEF2, EFTUD2, EIF1AX, EIF1AY, EIF3A, EIF3F, EIF3G, EIF3H, EIF3I, EIF3M, EIF4B, EIF4H, EIF5B, EPM2A, EPPK1, EWSR1, FASN, FAU, FBL, FBXO31, FLNA, FMC1-LUC7L2, FRG1, FUS, G3BP1, GANAB, GAPDH, GTF2I, H2AZ1, H2AZ2, HNRNPA0, HNRNPA1, HNRNPA1L2, HNRNPF, HNRNPH1, HNRNPH2, HNRNPK, HNRNPU, HSP90AA1, HSP90AB1, HSP90B1, HSPA1A, HSPA1B, HSPA1L, HSPA2, HSPA4, HSPA5, HSPA6, HSPA8, HSPA9, HSPD1, HSPH1, HUWE1, HYOU1, IQGAP1, IVNS1ABP, KHDRBS1, KIF11, KLC2, KPNA2, KPNB1, KRT1, KRT10, KRT18, LONP1, LRPPRC, LRRC59, LSM14A, LSM4, LSM7, LTF, LUC7L3, MAP4, MCM2, MCM3, MCM4, MCM5, MCM6, MCM7, MRPS35, MRRF, MTHFD1L, MYH10, MYH11, MYH14, MYH9, MYL12A, MYL12B, MYL6, MYL9, NACA, NAP1L1, NASP, NONO, NPM1, NT5DC2, NTPCR, NUDT21, P4HB, PARP1, PDAP1, PDCD5, PDIA6, PGRMC1, PHB1, PHB2, PHGDH, PIN4, PKM, PPIB, PPIL4, PPM1B, PPP4R3A, PRDX1, PRDX2, PRDX6, PRKDC, PRMT1, PRMT5, PRPF38B, PRPF8, PRPS1, PRPS1L1, PRPS2, PRPSAP1, PRPSAP2, PRSS1, PSMA2, PSMB4, PSMB7, PSMC1, PSMC2, PSMC3, PSMC4, PSMC5, PSMC6, PSMD1, PSMD11, PSMD12, PSMD14, PSMD2, PSMD3, PSMD7, PTCD1, PTCH2, PUF60, QPCT, RABEP1, RANBP1, RBBP4, RBBP7, RBM10, RBM3, RBMX, RBMXL1, RBMXL2, RBMXL3, RCN2, ROCK1, RPL10, RPL23, RPL24, RPL31, RPL38, RPL9, RPN2, RPS10, RPS10-NUDT3, RPS13, RPS15, RPS17, RPS18, RPS19, RPS24, RPS25, RPS28, RPS3, RPS3A, RPS4X, RPS5, RPS6, RPS7, RSRC2, RTCB, RUVBL1, RUVBL2, SCO2, SEC23IP, SERBP1, SET, SF3B3, SKP1, SLC25A31, SLC25A4, SLC25A5, SLC25A6, SNRNP200, SNRNP27, SNRPB, SNRPD1, SNRPD3, SNRPN, SPTBN4, SRP54, SRP72, SRSF3, SRSF7, SSR4, STIP1, STK38, STK38L, STUB1, SUB1, TAB1, TAF15, TAGLN2, TCP1, TIMM13, TIMM50, TIMM8A, TMEM109, TMEM259, TNPO1, TRIM21, TRIM28, TUBA1A, TUBA1B, TUBA1C, TUBA3C, TUBA3D, TUBA3E, TUBA4A, TUBA8, TUBB, TUBB1, TUBB2A, TUBB2B, TUBB4A, TUBB4B, TUBB6, TUBB8, UBAP2L, UGGT1, UQCRC1, USP39, USP7, VARS1, VCP, VIM, VPS50, WARS1, WDR77, XRCC5, XRCC6, XRN2, YBX1, YBX2, YBX3, YME1L1, YWHAE, ZNF706, ZNRD2, ZYX
Column: elife-24722-supp3.xlsx-CRAPOME-CRAPOME_DATASET

Genes (31): AGL, BUD31, COPA, COPE, COPG2, DCTN2, DNAJA2, HSPH1, MCM5, NAP1L1, PDCD5, PPM1B, PRMT1, PSMC1, PSMC2, PSMC5, PSMC6, PSMD1, PSMD12, PSMD3, RANBP1, RBM10, SKP1, SRP54, SRP72, SSR4, STUB1, TAGLN2, YBX2, ZNRD2, ZYX
Column: elife-24722-supp3.xlsx-CRAPOME-COMMON_TO_CRAPOME_AND_BCS_Cu_Hits

Genes (90): ARPC5, ASCC2, CDK5, CDK6, CHMP2A, CKAP5, COG1, COPS6, COX4I1, CRMP1, CSNK2A2, CTBP1, CTCF, CTTN, CUL3, CYFIP1, DCTN1, DHX16, DNM1L, DNM2, DPF2, DPYSL2, DVL2, EDC3, EMD, EMILIN1, EPRS1, FHL1, GIT1, GTF3C4, HDLBP, HSPH1, HTATSF1, IMP4, INTS3, ISL1, KDM1A, KIF5A, KPNA3, KTN1, LDB1, MAPK1, MCM5, MTOR, NXF1, PARD3, PARK7, PBX1, PFDN2, PKHD1, PPP1R12A, PPP2R2A, PRKACB, PRKAR2A, PRKAR2B, PRMT1, RAD50, RFC3, RFC4, RNF2, RNF20, RO60, RPA1, SCAMP3, SCRIB, SEH1L, SHC1, SKP1, SLC3A2, SMAD9, SQSTM1, SRI, SRPK1, STAG2, STT3A, STUB1, SUCLG1, SUPT6H, SYMPK, SYNPO, TRAF2, TRIM25, TXLNA, VPS11, VPS26B, VPS28, VPS35, VTN, WDR5, XPO5
Column: elife-24722-supp3.xlsx-B_CORUM-Genes

Genes (482): A2M, ACACA, ACAT2, ACIN1, ACLY, ACTA2, ACTB, ACTBL2, ACTC1, ACTN1, ACTN4, ADAR, AHCY, AHCYL1, AHNAK, AHNAK2, AIP, ALB, ANXA1, ANXA2, AP2A1, AP2A2, AP2B1, API5, APOA1, ARHGEF2, ARHGEF7, ASNSD1, ATP5F1B, ATP7A, ATXN2, ATXN2L, BAG2, BTBD10, C1QBP, C3, CAD, CALD1, CALM2, CAMK2D, CAMK2G, CAPRIN1, CAPZA1, CASC3, CAV1, CAVIN1, CBX3, CCDC9, CCDC9B, CCT2, CCT3, CCT4, CCT5, CCT7, CCT8, CDC37, CDC42BPA, CEP170, CEP97, CFL1, CHD4, CIT, CKAP4, CLTA, CLTC, CNN1, CNOT1, CNOT12, COPB2, CORO1C, CP, CREBBP, CSDE1, CSE1L, CSNK1A1, CSNK2A1, CSRP1, CTNNA1, CTNNB1, CTNND1, CTPS1, DBN1, DDX1, DDX17, DDX21, DDX3X, DDX5, DDX6, DHX15, DHX30, DHX9, DNAJA1, DSC1, DSP, DTX3L, DYNC1H1, DYNLL1, EDC4, EEF1A1, EEF2, EFTUD2, EIF2S3, EIF3A, EIF3B, EIF3CL, EIF3D, EIF3E, EIF3F, EIF3G, EIF3H, EIF3I, EIF3L, EIF4A2, EIF4A3, EIF4E2, EIF4G1, EIF5B, EIF6, ELAVL1, ENO1, EP300, ERBIN, EZR, FAM120A, FASN, FBL, FLG, FLG2, FLNA, FLNB, FLNC, FLOT1, FLOT2, FMR1, FN1, FUBP3, FXR1, FXR2, G3BP1, G3BP2, GAPDH, GCN1, GFPT1, GIGYF1, GNAI2, GNAS, GNB1, GOLGA2, GTPBP4, H1-0, H1-1, H1-10, H1-2, H1-3, H1-5, H2AC18, H2AC21, H2AC4, H2AZ1, H2BC11, H2BC15, H2BC26, H3-3A, H3C1, H3C15, H4C1, HDAC2, HELZ2, HIVEP2, HMGN2, HNRNPA0, HNRNPA1, HNRNPA2B1, HNRNPA3, HNRNPAB, HNRNPC, HNRNPD, HNRNPDL, HNRNPF, HNRNPH1, HNRNPK, HNRNPL, HNRNPR, HNRNPU, HNRNPUL1, HNRNPUL2, HRNR, HSP90AA1, HSP90AB1, HSPA1A, HSPA1L, HSPA2, HSPA4, HSPA5, HSPA8, HSPA9, HSPB1, HSPD1, IFI16, IGF2BP1, IGF2BP2, IGF2BP3, ILF2, ILF3, IMPDH2, IPO5, IQGAP1, JUP, KCTD20, KHDRBS1, KHSRP, KIAA1217, KIF14, KIF23, KIF5B, KPNA1, KPNA2, KPNA6, KPNB1, KRT1, KRT10, KRT13, KRT14, KRT16, KRT17, KRT18, KRT2, KRT27, KRT3, KRT4, KRT5, KRT6A, KRT6B, KRT71, KRT77, KRT78, KRT80, KRT84, KRT9, LANCL1, LASP1, LDHA, LGALS1, LIMA1, LMNA, LMNB1, LMNB2, LUC7L, MACROH2A1, MACROH2A2, MAGOH, MAGOHB, MAP4K5, MATR3, MDC1, MIA3, MKI67, MOV10, MSN, MTHFD1, MYBBP1A, MYH10, MYH9, MYL12A, MYL6, MYL9, MYO1B, MYO1C, MYOF, NCKAP1, NEDD1, NFAT5, NFKB1, NFKB2, NONO, NOP56, NOP58, NPM1, NUCLEOLIN, NUDC, NUDT21, NUMA1, NUP93, OGT, P4HB, PABPC1, PABPC4, PARP1, PCBP1, PCBP2, PCNA, PDLIM1, PDLIM7, PDRG1, PFN1, PIH1D1, PKM, PLEC, POLR2E, PPIA, PPP1CA, PPP2CA, PPP2R1A, PRDX1, PRDX2, PRKDC, PRPF19, PRPF40A, PRPF6, PRPF8, PRRC2A, PRRC2C, PSIP1, PSMC3, PSMD2, PTBP1, PUM1, PURA, PURB, RACK1, RALY, RAN, RAP1GDS1, RBBP4, RBM39, RBM8A, RBMX, RCC2, RPAP3, RPL10A, RPL11, RPL12, RPL13, RPL15, RPL17, RPL22, RPL23, RPL24, RPL26, RPL3, RPL38, RPL4, RPL6, RPL7, RPL7A, RPL8, RPL9, RPLP1, RPLP2, RPS10, RPS11, RPS13, RPS16, RPS17, RPS18, RPS19, RPS2, RPS20, RPS25, RPS27, RPS27A, RPS27L, RPS28, RPS3, RPS3A, RPS4X, RPS5, RPS6, RPS7, RPS8, RPS9, RPSA, RRBP1, RRS1, RTCB, RTRAF, RUVBL1, RUVBL2, S100A10, S100A9, SACK1H, SEC13, SEC16A, SEC23A, SEC23B, SEC24A, SEC24B, SEC24C, SEC24D, SEPTIN7, SEPTIN9, SERBP1, SERPINH1, SF3A1, SF3A3, SF3B1, SF3B3, SFN, SFPQ, SMARCA4, SMARCC2, SMG1, SND1, SNRNP200, SNRNP70, SNRPA1, SPTAN1, SPTBN1, SRRM2, SRSF3, SSRP1, STAT3, STAT6, STAU1, STIP1, STRAP, SUMO4, SUPT16H, SYNCRIP, SYNE2, TARDBP, TBK1, TBL1XR1, TCP1, TFAM, THRAP3, TICRR, TJP1, TKT, TLN1, TMPO, TNIP2, TNPO1, TOP1, TOP2A, TOP2B, TP53, TPM1, TPM3, TPM4, TPR, TRIM21, TSG101, TSLIG3A, TTI1, TUBA1B, TUBA1C, TUBB, TUBB4B, TUBB6, TUBG1, TUBGCP2, TUBGCP3, TUBGCP6, U2AF2, UBAP2L, UPF1, UPF2, URI1, USO1, USP9X, UXT, VAT1, VCL, VCP, VIM, WDR6, XPO1, XRCC5, XRCC6, YBX1, YBX3, YTHDF1, YTHDF2, YTHDF3, YWHAB, YWHAG, YWHAH, YWHAQ, YWHAZ, ZNF185, ZNF598
Column: elife-24722-supp2.xlsx-Hits-Gene
Caption: ATP7A interactome with our dataset generated with ATP7A null cells (revised Figure 1C and **Supplementary file 2**)  Proteomic findings from ATP7A null and rescue cells.Proteome data from crosslinked ATP7A complexes isolated from human ATP7A null fibroblasts and rescue cells (ATP7AR/R) as indicated in Figure 1 and Material and methods. Cutoff selection criteria of hits are defined in Material and methods. All hits below the selection cutoff were used to curate the BCS and copper treated proteomes in Supplementary file 1 to give origin to the ATP7A interactome in the Supplementary file 3 Tab (BCS+Cu Hits).DOI: http://dx.doi.org/10.7554/eLife.24722.014

Paper: PMC5400511 (part 2 of 2)
